Paper: PMC9470607
Source: Rummagene, which extracts columns of genes from supplementary tables. Genes are given as human symbols even where the study used another organism, and not in the table's order.

Column: 432_2021_Article_3779.nxml--Antibody
Caption: Together, the protein expression of most markers investigated was relatively low (e.g., DCD, KRT9, SCGB1D**2**)  Comparison of immunohistochemistry results (H-score) between cutaneous melanoma (CM, n = 37) and benign (melanocytic) nevi (BN, n = 10): eight proteins have been investigated relating to a prognostic gene expression assay (MelaGenix®) for CMCOL6A6DCDGBP4KLHL41KRT9PIPSCGB1D2SCGB2A2
Genes (8): COL6A6 DCD GBP4 KLHL41 KRT9 PIP SCGB1D2 SCGB2A2
